Paper: PMC8807483
Gene lists read by software from the paper's tables and supplementary files (Rummagene). Names were converted to human gene symbols, whatever the organism studied; row order is not kept.

Column: fgene-12-749296.nxml--Related_gene
Caption: and atherosclerosis. In this connection, a repertoire of circRNAs of functional significance to VSMCs (**Table 3**)  Differentially expressed circRNAs in vascular smooth muscle cells of different phenotypesHMGA2α-SMACDK4STIM1collagen IKDR—CCDC66GRIA4FASCIN, Yes1LDHAT2RMMP9HMGB1Aggf1GREM1NOVA1NRP2
Genes (11): CDK4, GREM1, HMGB1, KDR, STIM1, CCDC66, NOVA1, HMGA2, GRIA4, NRP2, MMP9
